Gene lists read by software from the paper's tables and supplementary files (Rummagene). Names were converted to human gene symbols, whatever the organism studied; row order is not kept.

Genes (71): ACOT1, ACTN4, AHNAK2, ANGPTL4, ARHGEF12, ARL4D, B3GALT2, BCL3, C2CD2L, CAPNS1, CCDC8, CEL, CHRD, CMC4, CST3, DACT3, DBP, DISP1, DOCK5, EPHA2, F3, FECH, FLNB, FRZB, FYRD1, GPX1, HDAC9, HDHD2, IGIP, ISLR2, ITIH2, LAMB3, LINGO4, LPAR2, MAGI1, MASP1, MPG, MPL, MPZL2, MYH9, NEB, NHERF1, NINL, NPPB, PFDN4, PIEZO1, PTGIS, PTPRG, RGS9, RIDA, RIPOR3, RWDD2A, SCOC, SFXN4, SLC23A3, SLC35F1, SLC4A1, SLC61A1, SLIT2, SMIM1, SMPD3, SNX25, SOCS3, SPARCL1, SRR, TENT5B, TMEM119, TMEM176B, TMPRSS5, UCP3, XPNPEP2
Column: Table_4.xlsx-74_overlapping_DEGs-gene_1
Caption: identified. Venn diagram made all the 74 overlapping DEGs visualization ( Figure 1C and **Supplementary Table 4**)  Click here for additional data file

Genes (1799): AAK1, AAMDC, AAMP, ABCB6, ABCC1, ABCC3, ABCD2, ABHD17C, ABHD2, ABHD4, ABITRAM, ABL2, ABLIM3, ACAA1, ACADM, ACADSB, ACBD3, ACHE, ACKR3, ACOT1, ACOX2, ACP1, ACP5, ACTC1, ACTL6A, ACTMAP, ACTN1, ACTN4, ACYP2, ADAM11, ADAM9, ADAMTS1, ADAMTS2, ADAMTS4, ADAMTS9, ADCYAP1R1, ADGRG1, ADORA1, ADPRM, ADRA1A, ADRA1B, AEBP2, AFF1, AFG2A, AGAP2, AGO2, AGO3, AGPAT3, AGPAT4, AGRN, AGT, AHCYL2, AHNAK2, AIFM1, AIG1, AKR1C1, AKR7A2, AKT2, ALDH7A1, ALG3, ALG8, ALKBH1, AMACR, AMPH, AMZ2, ANAPC11, ANAPC13, ANAPC16, ANGPT2, ANGPTL1, ANGPTL4, ANKHD1-EIF4EBP3, ANKRA2, ANKRD16, ANKRD17, ANKRD23, ANKRD27, ANKRD36, ANKRD36C, ANKRD37, ANKRD50, ANKS3, ANO2, ANTXR1, ANXA2, AP1M1, AP2A2, APAF1, APBA3, APBB1IP, APIP, APOBEC3G, APOBR, APOL4, APOO, AQP3, ARF3, ARF4, ARFGEF1, ARHGAP22, ARHGAP26, ARHGDIB, ARHGEF12, ARHGEF3, ARHGEF39, ARHGEF4, ARHGEF6, ARHGEF9, ARID1B, ARIH2, ARL14EP, ARL4D, ARL5B, ARMC1, ARMC10, ARMCX5, ARRDC3, ARSB, ARSK, ART3, ART4, ART5, ASB10, ASB12, ASB13, ASB4, ASB5, ASCC3, ASF1A, ASRGL1, ATAD2B, ATAD3B, ATAD5, ATG4B, ATG4D, ATOSB, ATP10D, ATP11C, ATP1A3, ATP1B2, ATP5F1A, ATP5F1B, ATP5F1C, ATP5MC3, ATP5MF, ATP5MG, ATP5MJ, ATP5PO, ATP6V0C, ATP6V1E1, ATP6V1F, ATP6V1H, ATP7B, ATP9A, ATPSCKMT, ATXN7L2, ATXN7L3B, AURKA, AVEN, AVPR2, B3GALT2, B3GALT9, B3GAT3, B3GLCT, B3GNT8, BACE2, BACH1, BAG3, BAMBI, BCAT1, BCHE, BCKDK, BCL2L12, BCL2L13, BCL3, BCS1L, BDH2, BDP1, BEND5, BET1, BEX4, BGN, BICD1, BICD2, BID, BLCAP, BLOC1S6, BMX, BNIPL, BOK, BRCC3, BRD9, BRICD5, BRIX1, BSG, BTBD6, BUD31, BZW1, C11orf21, C11orf58, C11orf96, C12orf57, C12orf60, C14orf180, C14orf93, C16orf89, C19orf18, C1D, C1GALT1C1L, C1QBP, C1QTNF2, C1QTNF3, C1orf159, C20orf96, C22orf39, C2CD2, C2CD2L, C3orf52, C4orf54, C5, C5AR1, C5orf15, CA14, CA4, CACUL1, CAD, CADM3, CADPS, CALHM2, CALU, CAMK1, CAMK2A, CAMK2B, CAMKMT, CAMSAP2, CANX, CAP2, CAPNS1, CARD8, CASD1, CASQ2, CASTOR2, CBARP, CBX5, CCAR1, CCDC102B, CCDC107, CCDC121, CCDC122, CCDC148, CCDC181, CCDC183, CCDC22, CCDC28A, CCDC51, CCDC71, CCDC74A, CCDC8, CCNB1IP1, CCNE2, CCNT2, CCNY, CCT6B, CD109, CD1D, CD2AP, CD5L, CDC23, CDC34, CDC42EP1, CDC42EP3, CDC42EP4, CDC42SE2, CDH19, CDH5, CDK18, CDK2, CDK4, CDK6, CDKN1A, CEL, CEMIP2, CENPQ, CENPX, CEP350, CFAP221, CFAP298, CFAP46, CFAP68, CFL2, CGAS, CHAC1, CHCHD10, CHD3, CHD4, CHD9, CHDH, CHGB, CHIC2, CHN1, CHPT1, CHRD, CHST14, CHST15, CIC, CIMAP3, CISD1, CKB, CKMT2, CLCF1, CLDN11, CLDN18, CLDND1, CLDND2, CLEC10A, CLMB, CLMP, CLTB, CLTCL1, CLYBL, CMAS, CMC2, CMC4, CMTM4, CNKSR3, CNN2, CNOT8, CNPY2, COA3, COL10A1, COL21A1, COL4A4, COL6A3, COL9A1, COL9A3, COLQ, COMMD10, COMMD3, COMMD4, COMMD8, COMP, COMTD1, COPE, COPS2, COPS4, COPS8, COQ2, COQ3, COQ4, COQ6, COQ7, CORIN, COX16, COX5B, COX7A1, COX7B, COX7C, COX8A, COXFA4, CPE, CPLANE1, CPM, CPN2, CPNE4, CPSF4, CPSF6, CPT1B, CPXM1, CREG1, CRTAP, CRYBG3, CRYGS, CSDC2, CSDE1, CSK, CSRNP3, CST3, CST7, CTDSP2, CTNNA1, CTNNA3, CTNNBIP1, CTPS1, CTXND1, CUL1, CXCL14, CXXC4, CYB561, CYB5D2, CYFIP1, CYP1A1, CYP1B1, CYP4B1, CYRIA, D2HGDH, DAB2, DACH1, DACT3, DALRD3, DARS1, DBF4B, DBNDD2, DBP, DCAF17, DCAF4L1, DCAF8, DCAKD, DCHS1, DCPH1, DCTN2, DCTN4, DCUN1D2, DDHD1, DDIT4L, DDN, DDX28, DDX50, DDX56, DEDD2, DEGS1, DEMA1, DERL2, DFFB, DHRSX, DHX30, DHX57, DIAPH1, DIMT1, DIPK1A, DIS3L2, DISP1, DKK2, DLGAP4, DLL1, DMKN, DMRTA1, DNAAF3, DNAAF5, DNAI3, DNAJC15, DNAJC16, DNAJC17, DNAJC19, DNAJC24, DNAJC6, DNAL4, DOCK4, DOCK5, DOCK8, DPAGT1, DPH3, DPH5, DRAM2, DRG1, DSC1, DSC2, DSCC1, DST, DTD2, DTX1, DUOX2, DUSP11, DUSP23, DYNLL2, DYNLRB1, DYNLT1, DYRK2, DYSF, E4F1, EARS2, ECHS1, ECI2, EDA, EDDM13, EDEM2, EDN1, EDNRB, EDRF1, EEF1AKMT3, EFCAB11, EFCAB7, EFEMP1, EFHC2, EFNA4, EFS, EGR1, EGR3, EID2B, EIF1AX, EIF2A, EIF2B4, EIF2S1, EIF3L, EIF4A2, EIF4EBP3, EIF4G3, EIF5B, ELAC1, ELAVL3, ELF1, ELMOD1, EMB, EMC6, EMC8, EMG1, EMILIN3, ENDOV, ENG, ENO3, ENOX2, ENTPD3, EP300, EPB41L3, EPB41L4A, EPHA2, EPHX2, EPN3, ERAP1, ERBB3, ERBIN, ERC1, ERCC1, ERCC6L2, ERCC8, ERICH1, ERICH5, ERLIN2, ERVMER34-1, ESD, ESR1, ETS2, EVC, EXD2, EXTL1, EYA2, F10, F3, F8, FAHD2B, FAM110A, FAM110C, FAM151A, FAM162A, FAM174C, FAM216A, FAM222B, FAM229A, FAM241B, FAM43A, FAM89B, FANCI, FASN, FAT4, FBF1, FBN1, FBXL17, FBXL22, FBXO4, FBXO6, FDFT1, FECH, FERRY3, FGFRL1, FGGY, FIG4, FIZ1, FKBP11, FKBP3, FLI1, FLII, FLNB, FMC1, FMN1, FMNL2, FMO4, FNDC1, FNDC5, FOXC2, FOXP2, FOXRED1, FPR1, FRAT1, FRRS1, FRYL, FRZB, FSD2, FTH1, FTSJ3, FUBP3, FYB1, FYRD1, FZD2, GABARAP, GABARAPL2, GABRB3, GADD45G, GAL3ST4, GALNT8, GAMT, GATA4, GATD3, GCH1, GCSH, GET3, GFRA3, GGCT, GGPS1, GGTA1, GIMAP2, GINS1, GINS3, GIPC1, GLB1L, GLIPR1, GLMN, GMEB2, GMNN, GNB3, GNB4, GNB5, GNPDA2, GOLGA2, GOLGA7B, GOLGA8B, GOLGB1, GOLPH3, GOT1, GOT2, GPA33, GPD1L, GPM6B, GPN3, GPNMB, GPR108, GPR155, GPR27, GPRASP2, GPX1, GRAMD4, GRID1, GRIK3, GRIN2A, GRIN3A, GRPEL1, GRSF1, GSKIP, GSTM2, GSTM3, GTF2A1, GTF2B, GTF2H3, GUCA1C, GUCD1, GVQW3, H1-3, H1-4, H2AC12, H2AC21, H2BC18, H3C2, H3C6, H4C2, H4C3, HADHB, HAGHL, HAND1, HAPLN1, HAPLN2, HASPIN, HAUS2, HAUS3, HBA1, HBA2, HBB, HCCS, HCFC1R1, HCN2, HDAC10, HDAC3, HDAC4, HDAC9, HDHD2, HDHD3, HDHD5, HEATR5A, HECTD1, HECTD2, HELQ, HGH1, HHIPL1, HIBADH, HID1, HIKESHI, HINT2, HIPK1, HIPK2, HIPK3, HJV, HLA-A, HLA-E, HMBOX1, HMBS, HMGCS2, HMOX1, HNRNPM, HOMEZ, HPR, HPS1, HPS3, HPS4, HR, HS6ST1, HSBP1L1, HSD11B1L, HSDL2, HSPA1B, HSPB1, HSPB2, HSPBP1, HTR4, HTT, IARS2, IDUA, IER3IP1, IFI44, IFIT2, IFT140, IGIP, IGSF5, IL2RB, ILF2, IMP3, IMPA2, INCENP, ING4, INO80D, INTS1, INTS10, INTS14, INTS6, IQCN, IRAK1, IRAK3, ISLR2, ITGA1, ITGA4, ITGB5, ITIH2, ITPR1, ITPRIPL2, ITSN2, IZUMO4, JAGN1, JAK3, JCAD, JCHAIN, JMJD6, JMY, KANSL2, KANSL3, KAT6A, KAZN, KCNA5, KCNMB3, KCNT1, KCTD1, KCTD13, KDM1A, KIAA1191, KIF1C, KIF22, KIF24, KIF6, KLF8, KLHDC1, KLHL2, KLHL36, KLHL38, KLHL6, KLKB1, KMT2A, KMT2B, KMT2D, KNL1, KNTC1, KPTN, KRABD2, KRTCAP2, KSR2, KTI12, KY, KYNU, LACC1, LAGE3, LAMA4, LAMB3, LAMTOR5, LANCL1, LAPTM4A, LARGE1, LARP6, LAS1L, LAT2, LATS2, LCA5L, LCN12, LCNL1, LCP1, LDHB, LDHD, LDLRAP1, LGALS3, LIMK2, LINGO4, LINS1, LIPT1, LLPH, LMBR1L, LMNB2, LMO1, LMTK2, LNX1, LPAR2, LPAR3, LPAR5, LPCAT4, LPIN3, LRP10, LRRC10, LRRC14B, LRRC17, LRRC27, LRRC37A3, LRRC42, LRRC75B, LRRC8A, LRRK1, LRRTM2, LSAMP, LSM5, LTBP1, LTBP3, LUC7L, LVRN, LYAR, LYL1, LYPLA1, LYRM9, LYST, LYVE1, LZTR1, LZTS3, M6PR, MACROD1, MACROH2A2, MAGI1, MAGOHB, MAGT1, MALSU1, MAMDC4, MAML2, MAML3, MAP1B, MAP1LC3B, MAP2K3, MAP2K7, MAP3K11, MAP4K3, MAPK14, MARK3, MASP1, MATR3, MB21D2, MCAT, MCCC1, MCF2L, MCL1, MCMDC2, MCRIP1, MCTP1, MDH1, MDH2, MED13, MED13L, MED15, MED21, MED31, MEFV, MEGF11, MEI4, METTL18, METTL9, MFHAS1, MFSD1, MGA, MGAT4C, MGME1, MGST2, MICAL3, MICALL2, MICOS10, MIDEAS, MINPP1, MIS18BP1, MKRN2OS, MLLT6, MLX, MLYCD, MOAP1, MOB4, MOCS2, MOSPD1, MPC2, MPG, MPL, MPP3, MPPED2, MPZL2, MRAS, MRE11, MRM3, MRNIP, MROH7, MRPL13, MRPL3, MRPL35, MRPL36, MRPL43, MRPL44, MRPL57, MRPS17, MRPS22, MRPS27, MRPS28, MRPS33, MRPS35, MRPS7, MRRF, MS4A7, MSN, MSRA, MSRB2, MT-CO1, MT-CO3, MT-ND1, MT-ND4, MTCH2, MTERF1, MTERF2, MTHFD1, MTNAP1, MTRES1, MTRFR, MTX2, MUTYH, MVP, MXRA5, MYADML2, MYC, MYCBP, MYH10, MYH3, MYH6, MYH7, MYH9, MYL12B, MYL7, MYL9, MYLK4, MYO15B, MYO1F, MYOC, MYOZ3, MYPOP, MZT2B, N4BP2L2, NAAA, NAALADL2, NACC1, NADK2, NAGPA, NALF2, NAP1L3, NAP1L4, NAP1L5, NATD1, NAV2, NBEA, NBPF14, NCAPD2, NCOR2, NCR3LG1, NCSTN, NDFIP2, NDUFA1, NDUFA11, NDUFA12, NDUFA2, NDUFA5, NDUFA7, NDUFA9, NDUFB1, NDUFB6, NDUFV1, NDUFV2, NEB, NEDD1, NELFB, NFAT5, NFATC2, NFU1, NHERF1, NIBAN2, NID2, NIF3L1, NINL, NIPAL2, NIPBL, NIPSNAP2, NIPSNAP3A, NKX2-5, NLGN1, NLRC5, NME5, NMNAT2, NMNAT3, NOA1, NOC2L, NOMO1, NOP10, NOP9, NOS3, NOTCH2, NOTCH3, NOTCH4, NOX4, NOXA1, NPPB, NPR1, NPY1R, NRIP2, NSFL1C, NSG1, NSMCE4A, NSMF, NT5C, NUCLEOLIN, NUDT16L1, NUDT19, NUDT2, NUDT4, NUDT6, NUMB, NUP155, NUP160, NUP37, NUP54, NUPR1, OCIAD1, ODC1, OGDH, OGDHL, OGFOD3, OGG1, OGN, OLFML1, OMD, OPN3, OR51E1, OSBP, OSGEP, OSGEPL1, OSMR, OTULINL, OXTR, P2RX3, P2RY11, P2RY14, P3H2, PA2G4, PALM2AKAP2, PARK7, PARL, PARP12, PARP3, PARS2, PBLD, PCBP1, PCCA, PCDH17, PCDH7, PCDH9, PCDHGA10, PCDHGA2, PCDHGA4, PCDHGA6, PCDHGA7, PCDHGA9, PCDHGB2, PCDHGB3, PCED1A, PCNP, PCNT, PCNX2, PCYT1A, PDE10A, PDE2A, PDK1, PDP1, PDRG1, PDS5B, PEBP1, PECAM1, PEF1, PEG3, PER3, PET100, PEX11A, PEX11B, PEX12, PEX19, PEX3, PEX7, PFDN4, PFKFB3, PFKM, PGAP4, PGGT1B, PHC3, PHLDB1, PHYH, PHYHD1, PIERCE1, PIERCE2, PIEZO1, PIGV, PIK3C2A, PIK3C2B, PIK3R6, PILRA, PIP4K2A, PIP4P1, PIP4P2, PITHD1, PKD1L1, PKD1L2, PLA2G2A, PLA2G4B, PLA2G6, PLBD2, PLCG2, PLEKHA2, PLEKHG4B, PLEKHM1, PLEKHN1, PLEKHO1, PLGRKT, PLLP, PLPBP, PLRG1, PLXDC2, PLXNA2, PLXNB1, PLXNC1, PMEPA1, PMF1, PMF1-BGLAP, PMM2, PMP2, PNCK, PNKP, PNPLA2, PNPLA4, PODXL, POFUT2, POLR1C, POLR2G, POLR2H, POLR2J3, POLR2K, POMP, POMT1, PON2, POU2F1, PPA1, PPFIA1, PPIC, PPIL3, PPME1, PPP1R12C, PPP1R16A, PPP1R1C, PPP1R3A, PPP1R3C, PPP1R3E, PPP6C, PPRC1, PRADC1, PRDM11, PRDX2, PRDX4, PREX1, PRKACB, PRKDC, PRPF39, PRRC2A, PRRC2C, PRSS36, PRTFDC1, PSENEN, PSMA1, PSMB7, PTBP3, PTDSS1, PTER, PTGDR2, PTGES3L, PTGIS, PTMA, PTMS, PTOV1, PTPN1, PTPRC, PTPRG, PTRHD1, PUS3, PXMP2, PYGB, PYGM, PYROXD2, QPRT, RAB11A, RAB13, RAB1A, RAB24, RAB26, RAB28, RAB30, RAB34, RAB3C, RAB40C, RAB41, RAB4A, RAB4B, RAB6A, RABGAP1, RABGAP1L, RACGAP1, RAD23B, RAD50, RAD51D, RAD52, RAD54L, RADX, RALGAPA1, RALGAPA2, RAMAC, RANBP3L, RANGRF, RAPH1, RARRES1, RAVER2, RBBP6, RBBP9, RBFA, RBFOX1, RBIS, RBM28, RBM48, RBPJ, RBX1, RCC1, RD3L, RDH14, RDH5, REEP1, REEP3, REL, REM1, RERGL, REST, REXO1, RFESD, RFK, RGN, RGS2, RGS5, RGS9, RHOT2, RICTOR, RIDA, RIOK1, RIOX1, RIPOR3, RLF, RMI1, RMI2, RMND5B, RNASEH2B, RNASET2, RNF144B, RNF150, RNF167, RNF175, RNF181, RNF207, RNF213, RNF214, RNF217, RNLS, ROCK1, ROMO1, ROPN1B, RPF2, RPL18A, RPL24, RPL26L1, RPL27, RPL3, RPL35, RPL3L, RPL9, RPLP2, RPP25L, RPP40, RPS11, RPS14, RPS23, RPS4X, RPS6KA4, RPS6KB1, RPS9, RPTOR, RRM2, RRP7A, RRS1, RTL6, RTL9, RTN4IP1, RTP4, RUFY2, RUNX1, RWDD1, RWDD2A, RWDD2B, RWDD4, RXRG, RXYLT1, S100A1, S100A10, S100A11, S100A14, S100A8, S100A9, SACS, SALL2, SAMD1, SAMD10, SAMD8, SAP30BP, SART3, SATB1, SAXO6, SBNO2, SCAPER, SCML1, SCML2, SCN4B, SCO1, SCO2, SCOC, SCP2, SCPEP1, SDHB, SDHD, SDSL, SEC11A, SEC14L5, SEC61B, SECTM1, SELENOF, SELENON, SEMA3B, SEMA6B, SERF2, SERPINE1, SERPINI1, SETD1B, SETD2, SETD9, SETMAR, SF3B6, SFRP4, SFT2D1, SFXN4, SGTA, SH3BP4, SH3PXD2A, SH3RF1, SH3TC2, SHANK3, SHARPIN, SHISA3, SHLD1, SHLD3, SHROOM2, SHROOM4, SIL1, SIMC1, SIN3A, SIN3B, SIPA1L1, SIRT4, SIRT6, SIRT7, SKA2, SKIC3, SLA, SLC11A1, SLC15A2, SLC16A10, SLC16A13, SLC16A9, SLC17A9, SLC22A17, SLC23A3, SLC25A14, SLC25A15, SLC25A17, SLC25A19, SLC25A28, SLC25A5, SLC26A11, SLC27A6, SLC28A1, SLC2A3, SLC30A1, SLC35A1, SLC35F1, SLC35G1, SLC36A2, SLC38A11, SLC38A3, SLC39A13, SLC44A2, SLC44A3, SLC46A3, SLC4A1, SLC4A1AP, SLC61A1, SLC71A1, SLFN12, SLIT2, SLITRK6, SMAD1, SMARCA1, SMARCA2, SMCO1, SMG6, SMG7, SMIM1, SMIM10, SMIM10L1, SMIM20, SMIM30, SMOC2, SMPD3, SMYD2, SNAPC2, SNRNP35, SNRPC, SNRPG, SNRPN, SNX17, SNX25, SNX4, SNX7, SOCS3, SOX13, SP100, SP110, SPACA6, SPAG1, SPAG16, SPAG7, SPARCL1, SPART, SPMIP6, SPON1, SPRY2, SPTB, SPTBN2, SPTBN5, SRC, SRCAP, SRFBP1, SRGAP1, SRPX2, SRR, SRSF11, SRSF6, SRSF8, SSUH2, ST3GAL6, ST6GALNAC2, ST8SIA2, ST8SIA5, ST8SIA6, STAG2, STAMBPL1, STAT2, STAT3, STC1, STEAP1B, STIP1, STOML2, STRIT1, STT3B, STUM, SUGCT, SULT1A1, SULT1C2, SUPT4H1, SUSD6, SWAP70, SWSAP1, SYNE3, SYNPO2, SYT13, SYT5, TACO1, TAF1, TAF3, TAF5, TAF9B, TAGLN2, TAMM41, TAOK2, TAPBPL, TAS1R3, TBC1D20, TBL1XR1, TBX20, TCAP, TCF15, TEAD4, TECRL, TEDC1, TEK, TENT5B, TEPSIN, TERF1, TESC, TEX30, TFB1M, TFB2M, TFG, TGDS, TGFA, TGM2, THAP3, THAP9, THBS2, THOC3, THOC6, THOC7, THSD7A, TIFA, TIGAR, TIMM17A, TIMM21, TIMM23, TIMM23B, TIMM50, TIMM8B, TIMP4, TIPARP, TIPIN, TJP1, TKT, TLCD4, TLNRD1, TM2D1, TMA7, TMEM119, TMEM126B, TMEM139, TMEM147, TMEM14A, TMEM168, TMEM17, TMEM176B, TMEM187, TMEM203, TMEM240, TMEM258, TMEM263, TMEM272, TMEM38A, TMEM38B, TMEM51, TMEM53, TMEM60, TMEM62, TMEM70, TMEM71, TMEM74, TMEM87B, TMEM91, TMEM97, TMEM98, TMPRSS5, TMSB4X, TNFRSF10A, TNFRSF11B, TNFRSF21, TNFSF10, TNFSF13, TNNT1, TOMM40L, TOR4A, TOX, TOX4, TP53BP2, TPD52, TPM2, TPT1, TRAK2, TRAPPC12, TRAPPC2L, TRDN, TRIM45, TRIM54, TRIM62, TRIQK, TRMT10B, TRMT10C, TRMT13, TRMT1L, TRPC4AP, TRPS1, TRRAP, TRUB1, TSC22D2, TSFM, TSLIG3B, TSLP, TSPAN32, TSPEAR, TSR2, TTLL3, TUBD1, TUBE1, TUBGCP4, TUT7, TXLNG, TXNRD1, TYRP1, UAP1, UBA3, UBA7, UBAP1L, UBE2B, UBE2D3, UBE2E2, UBE2T, UBXN11, UCHL3, UCP3, UGDH, UGGT2, UIMC1, ULBP1, UNC5CL, UNG, UQCC1, UQCC2, UQCC5, UQCRB, UQCRFS1, UQCRQ, USP28, USP38, USP53, UTP20, VCAM1, VCAN, VGLL3, VGLL4, VIP, VKORC1, VMP1, VPS13C, VPS33B, VRK1, VSNL1, VSTM2L, VWF, WASHC4, WBP4, WDFY4, WDR12, WDR73, WDR83, WDR97, WFDC1, WWP2, XK, XKR8, XPNPEP2, XPO7, XYLB, YBEY, YPEL1, YPEL2, YPEL4, ZBTB16, ZBTB20, ZC2HC1C, ZC3H11A, ZC3H12B, ZC3H13, ZC3H18, ZC3H6, ZC4H2, ZCCHC4, ZDHHC4, ZER1, ZFAND6, ZFP2, ZFP28, ZFP36L2, ZFP69, ZFP69B, ZFP82, ZFPL1, ZHX3, ZMAT4, ZMPSTE24, ZMYM5, ZMYND19, ZNF10, ZNF12, ZNF132, ZNF16, ZNF2, ZNF208, ZNF211, ZNF221, ZNF222, ZNF23, ZNF230, ZNF267, ZNF275, ZNF277, ZNF284, ZNF285, ZNF300, ZNF304, ZNF404, ZNF416, ZNF417, ZNF420, ZNF439, ZNF441, ZNF454, ZNF460, ZNF462, ZNF480, ZNF484, ZNF485, ZNF493, ZNF496, ZNF511, ZNF512, ZNF532, ZNF547, ZNF563, ZNF565, ZNF577, ZNF584, ZNF585A, ZNF585B, ZNF627, ZNF662, ZNF667, ZNF668, ZNF669, ZNF671, ZNF674, ZNF684, ZNF70, ZNF706, ZNF76, ZNF765, ZNF773, ZNF81, ZNF836, ZSCAN31
Column: Table_3.xlsx-human_DEGs-Name
Caption: control, as well as T2D patients who succumbed to SARS-CoV-2 infection (age range from **3**)  Click here for additional data file

Paper: PMC8885996
